Source: Rummagene, which extracts columns of genes from supplementary tables. Genes are given as human symbols even where the study used another organism, and not in the table's order.

Genes (759): USP21 HSPA6 BAX ITGA5 ACHE GDPD2 CLN3 CCS SLC32A1 PLLP TRIM37 EPHA6 PSMB9 NOSTRIN MYC EP300 SOX10 PRKCE SGPL1 GTF2H3 TENM2 CERS2 MAP2K1 MPZ NCAM1 ACIN1 LPO SLC8A1 ENTPD2 OXR1 TPM1 MAPK9 CRH PRKACB MMP9 RAPGEF2 PPT1 PRNP GPRASP1 DLGAP1 ATP6V1D KEL GALC PIK3CB CALM1 PALM CR1 NPC1 GSR PRKACG SRI CACNA1S CRTC2 C6 GFPT1 DLAT ACVRL1 PCSK2 MTA2 DNM2 CALML5 CSPG4 PPP2CA CLU COL4A1 DBH GLS TIE1 EPHA7 CDS1 MAN2B1 ATCAY PLEKHO2 NOVA1 RING1 CPLX1 WFS1 IL1R1 BACE1 ABL1 VIP ARSA CDK5 PLA2G4A SLC6A3 ATXN7 CASP9 EFNA1 GTF2H1 POLR2J GABRP USP30 IGF1R UNC13A DLG3 BCL2L1 TNFRSF11B P2RX7 PLCL2 INS INSR ADORA2A DLG4 HPGDS GRM5 SIRT2 EMCN IGF1 NRXN1 CREBBP SLC12A5 CDK5R1 GRM8 DGKE CNTNAP2 PTEN NMB NEFL KIF3A ATP6V0E2 APC VEGFA PRPF31 FRMPD4 GTF2A1 SHANK2 EGR2 RRAS ATP6V1A FOS PMP22 SEC23A RYR2 MMP14 NTRK1 PRKCA GDNF TRADD NAGLU PHF21A GJB1 TMEM119 ATP8A2 NELFA UBQLN1 CALB2 SUCLA2 XAB2 TNFRSF10D ATXN2 KATNA1 CAB39 BID KRAS ATP6V1H SIRT7 ATM CHRNA7 DNAH1 LOX PVALB SCN1A CREB1 ATXN3 CERS4 AKT1S1 SF3B2 MMP16 HYCC1 PRL OLIG2 EPHA4 ADCY5 MUTYH ENTPD4 LSM7 CALB1 CD68 INPP5F TGFB1 AP4S1 CD4 SLC17A6 EPO CX3CR1 LRRC25 DRD2 HCN1 GABRR3 TAF4B AMIGO1 OLFM3 OPA1 PRKCQ PPP2R5C AP2A2 PLA2G4F PTGS2 GNAI3 GUCY1B1 AKT2 BCHE HLA-DRA NOS1 NPTN DRD4 LSM2 DAGLA CACNA1D CDKN1A CD40 PLXNB3 SP100 RAB3C MYCT1 MYD88 TH COL4A2 HOMER1 SRC CACNA1C PLCB1 TNFRSF10B PTDSS2 GAA CXCR4 CACNB4 RYR1 EHMT1 PTDSS1 ITGAX ANGPT2 PLA2G4E AP2B1 ATP13A2 CHAT TF FGF14 HDAC7 CSF2RB CCL2 MAPT INPP4A GNB5 CNKSR2 RELA AP3S1 NOTCH4 LMNA NPC2 SMN1 CDK7 TARDBP HMGB1 ADCYAP1 NMNAT2 GFAP EPHA2 NFE2L2 OPTN RASGRP1 KCNB1 CERS1 SRSF4 INA FLT1 MTA1 GTF2IRD1 HTRA2 NELL2 MAGEE1 CERS6 CYP4X1 ICAM2 BCAS1 EGR1 PDE1B MTOR TP53 DLL4 CHD4 CAMK4 MAP2K2 THY1 MYRF AP1S1 BCAS2 GTF2B AP3M2 DDIT3 CASP7 CPT1B GUSB PSMB8 ATP6V0C ADAM10 PRF1 SF3B4 RAB2A PLCB3 JAM3 ACTN1 SIRT1 GABRB2 UGCG EGF EGFR SLU7 ABAT F2 ATF6 HNRNPM NKX6-2 EPHA3 STAT1 APAF1 TGFBR2 GBA1 PQBP1 SORL1 ITPR2 STX1A CNTF CNTN4 SNRPA RIMS1 LPAR1 SLA INHBB GABRG2 PLA2G4D RET GAD1 RIT2 IDH1 GNAI2 HDAC1 ATP6V1G2 C9orf72 CLN8 PARP1 CAMK2B SNCB PRKN CD14 DLX1 GPR4 POLR1F GNPTAB MAP2 NES MAPK1 KCNA1 MAG DRD1 PGK1 MMP19 SLC4A10 ATF4 SQSTM1 IPCEF1 ERG FUS GRIK2 CCR2 CASP8 GRIA2 SART1 STAB1 CLDN15 HRAS ATP6V0E1 GNAO1 GRM1 NEGR1 RYR3 POLR2L GRIN3B GNG2 POLR2K ALDH1L1 EGFL7 LRP1 CD9 CLDN5 ESAM DCX GRIA3 CDK2 SH3TC2 CHMP2B C3 PTPRN2 PPP3CC PLAAT3 UGT8 AVP CASP6 GPD1L NAPSA HMOX1 PSEN1 RAC1 SNAP91 SLC11A1 SLC6A4 LAMP1 ITGAM RAB3A LYPLA1 CCK PLA2G2E PRKAA2 CXCL11 GSK3B PKN1 TNFRSF1B DDC TCERG1 MOG NOTCH3 FASLG UBE2N GNPTG FXN FMR1 MSN SHH ITGA7 TLR4 SCAMP2 LAMB2 CNR1 IL10 KLK6 CX3CL1 HSPB1 SPTBN2 PNKD IL4R SLC1A1 NTS LAMA2 SYNJ1 XIAP NME5 PPP3CB SOD2 TNC DLX2 SPI1 MECP2 EFNB3 ATP2B3 GPR37 IRF8 CTNS MGMT SLC1A2 IL15RA DNM1L HDAC2 TAF4 TXNL1 SMYD1 GRIN2A NPY BRMS1L IDE CDC40 ATP6V1E1 PSEN2 MBP PARK7 LRRC4 ADCY8 NINJ2 LIF KEAP1 CUL3 LDHC SYT1 PLXNC1 FGF12 NGFR UCHL1 GLRB FYN CDC27 BECN1 CAST SLC18A2 CCNH CADPS CACNB2 MAPK10 DNAJA2 PINK1 RAD23B EIF2S1 P2RX4 FLT4 PPARGC1A PDE4D GABRA1 SP1 STAMBPL1 PRKCSH STAT3 CAMK2D FGF2 MAPKAPK2 SPAST RAN ARRB2 GNAI1 NRG1 HTR1A CACNA1A PPP2R5E P2RY12 ITGAL MAPK8 C5 NUCLEOLIN GAL3ST1 AIF1 TBP CHRNB2 NLGN4X TCIRG1 MMP24 GNGT1 CP MEAF6 CA2 TNFRSF12A KCNJ10 TREM2 ITPR3 ARHGAP44 STX1B CD44 PGAM1 PLA2G4B SYT13 CXCL16 ENG MNAT1 BDNF TSPO IL6 L1CAM TRPV1 SORCS3 GRIN1 GRIN2B HIF1A DLD IL1B ANG NR4A2 GATA2 LRRK2 TAF9 S100B FA2H PIK3R1 MFN2 GSTP1 CASP3 ITPR1 SOD1 CXXC1 EFR3A HEXB CTSE CHRM5 SF3A2 FN1 APOE PAK1 ADORA1 ARC SLC18A3 STX2 TRPM2 MARCO NTNG1 ZNF24 GABRA4 CASP1 PPM1L NTF3 CNTNAP1 NPAS4 U2AF2 BAD VCP ACAA1 CHL1 MMP12 HGF PRKACA CDK5RAP3 GABRB3 SCN2A UBE2K CSF1R AGER GNAQ SNCAIP MMRN2 PDGFRB ADRA2A ATRN XK CUL2 SMPD4 PRPF3 CCR5 CCL5 BCL2 EFNA5 DDX23 PLS1 GRIA1 OSMR HTR5A CACNA1F BNIP3 CTNNB1 RHOA PECAM1 GGA1 RTN4 MMP2 NWD1 POLR2B NOS3 ARHGEF10 PFN1 NGF SLC9A6 PHF19 LSR TBR1 UBE3A SLC2A1 AKT1 CD34 IL13RA1 SNCA NEO1 IL6R GABRR1 PCNA DOT1L NOTCH1 GGT1 CSF1 IKBKB PRKCB DGKB GRIN2C SYT4 CD33 GSN PLA2G4C PLA2G6 PAH ADCY9 CYBB HDAC6 ERLEC1 NFKBIA JUN CNTN1 MYORG IL10RA NFKBIB ATG5 CXCL10 EMP2 TNR PTPRR POLR2H CAMK2G CD8A GRM2 ATP7A NOS2 ERBB3 ADRB2 TNF TBPL1 CADM3 NLRP3 COMT TRIM28 TREM1 GPR84 PIK3CA ATP6V0D1 CXCL12 MAL PLA2G2F ICAM1 TFAM NF1 CACNA1B TAF6L SYT7 PDPK1 AMPH GRN TNFRSF10A NOL3 NCF1 GAD2 MAPK3 HTT NSF PLA2G2A AKT3 LTBR APP TLR2 TNFRSF1A PRKCG PLCB4 SERPINB6 MYH10 CUL1 PLCB2 GSS GRIN2D TAF10 XBP1 FAS EPHA5 NQO1 CYCS LCLAT1 GRIA4 RDX PHF2 TOR1A MTHFR CCND1 AQP4 PPP3CA B4GALT6 DES NEFH ISLR2 HAP1 RAF1 SOX9
Column: 41531_2021_198_MOESM3_ESM.xlsx-Sheet1-Gene_Symbol
Caption: upregulated and 107 downregulated, but no differences reached statistical significance with p-Adj ≤ 0.1 (**Supplementary Dataset**)  Supplementary Data 1

Paper: PMC8253775
